Paper: PMC12862344
Source: Rummagene, which extracts columns of genes from supplementary tables. Genes are given as human symbols even where the study used another organism, and not in the table's order.

Column: can-24-4809_supplementary_data_s1_suppsd1.xlsx-Correlation_values_from_FigS6A-Supplementary_Data_1_Genes_with_high_correlation_values_with_PRDM16_from_Figure_S6A
Genes (187): ABCB10, ABI2, ACAD9, ASPH, ATPAF1, ATRIP, BIRC2, BLMH, BMP2, BNC2, BRF1, BRIP1, BUB1, CABLES2, CABP1, CAND2, CAPRIN1, CAPZB, CBL, CCDC14, CCDC34, CCT6A, CDC42, CDC7, CDK4, CDKL5, CDKN3, CEBPB, CENPB, CHMP5, CNKSR1, COMMD8, COX6B1, COX7A2, CTNNAL1, CTTNBP2NL, CUL7, DAB1, DAZAP1, DHFR, DHODH, DISP2, DNAJC9, DR1, DTYMK, EEFSEC, EI24, EIF1AX, EIF4A1, EIF4E2, EIF4EBP2, ELOVL1, ENOPH1, EPS15L1, EXOSC2, EXOSC9, FKRP, FLRT3, FXR2, FZR1, G3BP1, GAD1, GEMIN4, GFM2, GGA1, GLA, GNB2, GPR108, GPRIN3, HAT1, HSPE1, ID2, IER3IP1, IPO8, ITGA5, KCTD9, KGD4, KIF23, KLF16, KLHL24, KPNB1, KSR1, LIMK1, LRRC40, LSM8, MCM10, MCM6, MCRS1, METTL6, MIER2, MRPL14, MRPL18, MRPL19, MRPL3, MRPL39, MRPL51, MRPS17, MRPS24, MRPS33, MTCH2, MXI1, NCAPG2, NCAPH, NCKAP1L, NDUFS6, NEDD8, NME1, NMT2, NUP210, NUP35, OCEL1, OSBP, PBK, PCNA, PCNT, PCYOX1L, PDK3, PDS5A, PFN1, PGAM1, PGRMC1, POLE4, POPDC1, PPIL1, PPME1, PPP1R15A, PPP1R3D, PRDM16, PRIM2, PSMA2, PSMA7, PSMB1, PSMB6, PTGES3, RABL3, RAE1, RBM10, RBM47, RELL1, RHEB, RHOA, RNF26, RSBN1, RSRC1, RTN4IP1, SAAL1, SDC1, SERINC3, SFN, SLC5A3, SMAD1, SMAP2, SMPD4, SNRPD2, SNRPD3, SPDYA, SPOCK2, STXBP3, SYT1, TAF5L, TAOK2, TCP1, THOC3, THOP1, TIAM2, TIMCC, TMEM154, TMEM64, TMSB4X, TOLLIP, TPP1, TPST2, TRAIP, TRIM46, TSEN54, TTC28, TUBA1B, TXNDC17, UBA1, UCHL5, USP2, VPS4B, WDR5, WNT5B, ZDHHC24, ZDHHC3, ZMIZ2

Column: can-24-4809_supplementary_data_s1_suppsd1.xlsx-AAGAT_incidence_from_FigS6_E_F-Supplementary_Data_1_AAGAT_incidence_in_genes_of_interest_from_Figure_S6_E_F
Genes (13): BMP2, BMP4, BUB1, CDC42, CDK4, IL15, ITGA5, MCM10, MCM6, MXI1, PCNA, RB1, WNT5B

Column: can-24-4809_supplementary_table_s3_suppst3.docx-0-Protein
Genes (8): BCL2, BCL2L11, HTATIP2, IFI27, MCL1, PMAIP1, PRDM16, RB1
